Paper: PMC4184884
Source: Rummagene, which extracts columns of genes from supplementary tables. Genes are given as human symbols even where the study used another organism, and not in the table's order.

Column: pone.0109921.s002.docx-0-Gene_Table_1_Primer_sequences_for_qRT-PCR_analysis
Caption: a preamplification reaction consisting on a multiplex PCR made with a mix of primers (**Table S1**)  Primer sequences for qRT-PCR analysis. (DOCX)  Click here for additional data file
Genes (9): POU5F1 CD44 SOX2 CTCFL NANOG ALDH1A1 CTCF BMI1 GAPDH
